Gene lists read by software from the paper's tables and supplementary files (Rummagene). Names were converted to human gene symbols, whatever the organism studied; row order is not kept.

Genes (358): THRB, HPSE, SLC27A1, CHST14, CSF2, BET1L, LIPE, DHDDS, FAR1, GNPTAB, RASAL2, TCF7L1, NCOA2, PDGFA, LAP3, CDK6, STIM1, IFNAR2, MED12, NDUFA1, ACER3, HBEGF, PDK1, B3GLCT, HSP90B1, IFNAR1, GAMT, B3GALT6, TYRP1, NF1, PIGM, PPP2R1A, COX6B1, COL4A6, B4GALT1, MGAT1, DGKI, RAB5B, STK4, RFK, FGFR2, CUL2, COL27A1, VEGFC, RAC1, PLCD3, GALNT7, RGL1, CTSA, TCF7L2, PIP4K2C, CLTA, PLA2G7, COL11A1, SOAT1, PRKAA1, YWHAB, AKT1S1, IMPA1, BRAF, MGAT4B, ITGAV, GXYLT1, GAD1, EGLN1, GPAT4, SOCS1, H6PD, AP1G1, TALDO1, POLD1, PFKFB3, PRKAR1A, CREB1, CACNA1B, PPP1R12A, UGP2, ST3GAL2, ARSG, PPP2R2C, PI4KA, PLOD3, ITGA2B, SETD1B, BPNT2, CLN5, PPP3R1, VAV2, SESN3, PTGER3, LAMB3, FN1, TAF1L, NRAS, NPC1, TUSC3, ENTPD4, CKM, PLCG1, CACNA1C, RAPGEF1, MGAT5B, ABL2, STX3, UGDH, OXTR, GPD2, PSMD13, SLC16A10, CANT1, AK5, TAF10, SNAP25, FLOT2, C1GALT1, INPP4B, CDS2, HTR2C, MGAT5, GGCX, RASA2, STX2, B4GALT7, GANAB, KMT5B, NME7, ATF2, CERS5, ATP6V0D2, COL17A1, DHDH, RIMS2, PIK3C2A, GALE, VAMP3, ALG12, MAN1A1, PPP3CB, ROCK2, CMPK1, FZD8, LYN, TPCN2, DEGS1, PDGFB, PAOX, ST3GAL6, ALG11, PDGFC, MAOA, PNPLA2, GLA, RRAGC, PSMD11, GPX8, CCND1, AKT2, TNNC2, RHOA, HSPA5, GTSE1, CTNNB1, PTK2, TAF6, SUV39H1, PIP5K1A, GUCY1A2, ITPR2, ST6GALNAC5, CD63, PAK4, HGSNAT, HS3ST1, LEF1, PGM1, RELA, ABAT, TAF15, JAK3, ALDOA, PPP2R3A, TAF9B, INPPL1, PLCB3, ALDH18A1, MED13L, ETS1, GNAI2, ACTB, SIN3A, PIGT, HAAO, ATM, GNA12, CLTCL1, LPAR4, CREB3L2, CDC42, SCARB2, PIP4K2B, ST6GALNAC6, ITGA3, PEX26, STRADB, SLC24A1, WNT9A, GALNT2, CLTC, RRM1, GNG10, PRKCA, B3GALT1, CANX, BTD, MYLK4, MAPK14, POMP, HDAC1, ILK, RPS27L, ITGB1, LPIN2, GCNT2, TSC2, VASP, NGF, CHKA, RPN1, GNS, PSMC4, LAMC2, KCNMA1, CHSY1, RIMKLA, EOGT, SLC16A2, CD38, GYS2, STT3A, RHOQ, KCNJ15, GUCY2C, NT5E, CYB5R3, PSMD8, FZD1, PDE3B, ELOVL5, CACNA1S, WNT7B, RALB, PIK3CA, SLC8A1, WNT3A, GUSB, ATP6V0C, EXT2, BAX, SARDH, SCP2, RCAN2, SYNJ1, PSMD1, EBP, NAGK, MET, CTSB, CSF3, STX4, GFPT1, ATP2B1, POLR2L, MINPP1, DOLK, PRKAG2, FZD2, EGLN2, PRKACB, CTSW, LAMC1, RPS6KA3, APOA4, ELK1, DCK, KCNN3, RICTOR, IGF1R, OGDHL, CHST12, APIP, MAN1A2, CAT, LEPR, SYNJ2, LDHC, CMAS, GTF2F2, AP1S2, SNAP29, PHPT1, PPP2CB, STT3B, MGLL, RAP1B, MUC7, WNT5B, NFATC2, FAH, PPP2R5B, UAP1, ACO1, AP3M1, KCNE3, GALNT1, ATP2A2, PGM3, GNB4, IKBKG, TAF13, WNT6, ATP6V1H, TBXA2R, RRAGD, MAP2K1, YKT6, IFNGR2, SNAP23, LAMA3, PIK3CD, JAK1, GALNT4, PKN2, PIP4K2A, TBK1, YWHAH, CRKL, LAMP1, RAB5A, AP4B1, CBL, FGF5, GNAS, CHST11, GNAL, RAP1A, HS3ST3A1, SDSL, TNF, ALDH9A1, TRAK2, MEF2A, ADPGK, PLCD1, PRLR, PAK2, NSDHL, GXYLT2, GGH
Column: 41598_2017_19010_MOESM15_ESM.xlsx-ZsG_vs_LN1-Unnamed_133
Caption: and interactions with the extracellular matrix (ECM) than ZsG cells (Supplementary Tables 7A and **7B**)  Supplementary table 7B

Genes (284): UBA6, AP2A1, MASP1, NFKBIB, ARPC5, STX12, UBE2Z, SPRED1, FOSL1, WASF2, PROC, IL13RA2, GRK5, ARHGEF12, CTNNB1, GNB4, CCND1, TCF7L2, MAP2K1, STAM2, PLCD1, GUCY1A2, EHD4, RAB5A, VAV2, LYN, USP8, TSG101, CREB1, CRKL, CARD11, TRADD, DLG1, RIPK1, TGFBR2, WNT6, NFKB2, UBA1, ACTB, ASAP2, GRK3, TRIP12, TCF7L1, UBE2W, HSP90B1, ARPC1B, WNT9A, PDGFB, GNAS, PTK2, TEAD1, NGF, GNG10, SEC61G, DDX3X, TNFRSF19, ATG5, PAK4, POLR2L, ATP6V0D2, ITGA2B, FZD8, AP2S1, CLCF1, PPP2R1A, LHB, LIMK1, BMPR2, XIAP, EHD2, BAX, RHOBTB1, WNT7B, ATP6V1H, IRF3, ITPR2, IMPA1, IGF1R, PPP3CB, AKT2, CSF2, UBA2, CDC42, POP4, CLTA, PPP3R1, CTSB, CHMP3, CBL, CXCL2, HSPA5, KLHL9, LAMC1, ARHGEF1, PIK3C2A, CCR7, MYLK4, SAE1, CHMP4B, LEF1, MOB1A, XPO1, IFNGR2, PRKAA1, LATS2, PPP2CB, HERC3, CCL26, PI4KA, ITGA3, JAK3, GNL3L, PRLR, VAMP3, JAK1, TRAF2, NFKBIE, ACAP3, UBE2A, CFL1, RAB22A, RPS27L, WNT3A, STAT6, CLTCL1, SNAP23, IL1R2, CARD9, TOLLIP, TUBB3, PDCD6IP, ARHGAP35, COL11A1, FN1, ITGAV, CLTC, TBK1, MAVS, INPP4B, WNT5B, RAC1, COL27A1, TNFRSF12A, JAM3, F5, AMPH, CREB3L2, CAV2, PIP5K1A, CUL2, ATG12, MOB1B, DLG2, SYNJ1, CXCL3, LEPR, FGFR2, MAPK14, BMPR1B, CANX, GNAI2, DGKI, RHOA, BRAF, UBE2Q2, CDS2, IQSEC1, RAB11FIP2, PDGFA, PIK3CA, NFATC2, PLCB3, PIP4K2B, VEGFC, RELA, NRAS, PDGFC, PIK3CD, TP53BP2, AMOT, MSN, IRAK4, CDC27, STAM, LAMA3, PRKCA, SEC62, ATF2, TANK, CDC16, AGRN, LAMP1, ATP6V0C, SNAI2, VASP, LAMC2, PIP4K2A, CD44, SOCS5, MSR1, SFTPD, SMURF2, PPP2R2C, TAB2, BIRC2, CAPN2, NOD1, ATG7, NLRP3, ITGB1, SMAP2, MET, MARCKS, WWP1, LAMB3, HERC4, TBXA2R, SYNJ2, TRIM37, COL4A6, PIP4K2C, PLCD3, FZD1, PPP1R12A, IL23A, TXK, TGFB1, PAK2, CD38, IRAK1, TUBA3C, DET1, STIM1, TRAF6, ACAP2, FZD2, PLCG1, IFNAR1, EPN1, IKBKG, ERBIN, PXN, LCK, PRKACB, NEDD4L, ASAP1, ARPC3, SMURF1, FOLR1, RET, CCN2, BCL10, BPNT2, C5, EHD1, VCL, ROCK2, HLA-DQB1, RAP1B, YWHAB, TNFRSF1A, CXCL12, IL1B, CSF3, TUBA1A, STAT2, INPPL1, RAB5B, IFNAR2, SMAD7, SOCS1, RAB11FIP5, PRKAG2, ATG4A, IL1RAP, ACVR1, YWHAH, RAP1A, ATM, CHMP2A, PRKAR1A, CD72, TNF, VPS37C
Column: 41598_2017_19010_MOESM15_ESM.xlsx-ZsG_vs_LN1-Unnamed_135
Caption: and interactions with the extracellular matrix (ECM) than ZsG cells (Supplementary Tables 7A and **7B**)  Supplementary table 7B

Genes (152): COL4A6, EGR2, TRADD, SOCS1, CDK6, TAF15, BMPR2, RUNX2, HDAC8, MECOM, TFG, HSP90B1, FZD1, PPP1R12A, XIAP, RHOA, SDC2, YWHAH, EGR3, TCF7L2, HPSE, CUL2, ACTB, EGLN1, PRKCA, AKT2, TRAF2, TNF, KIF23, JMJD1C, PAK2, CRKL, RAPGEF1, LAMA3, PLCG1, TCF7L1, ELK1, STK4, ARHGEF1, RARA, WNT6, ITGB1, ATM, ERG, RET, CREB1, EML4, LAMC2, E2F1, HDAC1, RELA, ANK1, PAK4, SMO, WNT9A, WNT3A, BMP2K, FGF5, ITGAV, MARCKS, ARHGEF12, HBEGF, IRF3, RASA2, CREB3L2, IL1R2, HOXA11, PRKACB, LEF1, AR, PTK2, CDC42, CBL, LAMC1, TGFBR2, VEGFC, ILK, FUS, MAD1L1, PDGFC, LAMB3, IQGAP1, PTCH1, RAP1A, TWIST1, ITGA3, ETS1, TPM3, CCR7, JAK3, ROCK2, HMGA2, BMI1, RB1, MSN, EGLN2, DLG1, ITPR2, FZD8, MAPK14, IGF1R, DDX3X, WNT5B, TGFB1, LYL1, FN1, PIK3CD, BAX, HDAC10, MAPKAPK2, FGFR2, NR4A3, CTNNB1, FRS2, MAPK7, VAV2, MSH2, ITGA2B, NRAS, PDGFB, IKBKG, WNT7B, RUNX1, CCND1, PPP1R12C, ATP6V0D2, PXN, LYN, FLNA, FZD2, CD63, JAK1, SIN3A, CD44, RAP1B, PIK3CA, STK36, RALB, NFKB2, MET, HDAC6, PDGFA, RAC1, ATF2, CSF2, BRAF, BIRC2, MAP2K1, YWHAB, HHIP, TRAF6, CAV2
Column: 41598_2017_19010_MOESM15_ESM.xlsx-ZsG_vs_LN1-Unnamed_137
Caption: and interactions with the extracellular matrix (ECM) than ZsG cells (Supplementary Tables 7A and **7B**)  Supplementary table 7B

Genes (257): SDC2, MAVS, LEPR, ALS2, ACTB, CCND1, CREM, PIK3CA, C5, LAMA3, NFKB2, FN1, ARPC3, CBL, BCL10, BAX, CANX, COX6B1, LAMB3, MAP3K11, ERCC1, NRAS, WNT7B, STAT2, CSF2, RB1, PTK2, SAR1A, E2F1, TUBA3C, SRSF2, TAF10, TUBA1A, HIP1, DNAH1, TAB2, AP2S1, HDAC6, RAB5B, ROCK2, NLRP3, NFKBIB, ARHGEF12, CREB3L2, PSMC4, ADAM17, ITGA3, MAOA, BCL2L13, RAP1B, RPS6KA3, JAK1, PDGFA, YWHAH, TRRAP, IRAK4, DOCK1, TNF, CDC27, PSMD11, TRADD, PKN2, CAPN2, CD38, GNAZ, WASF2, GNAL, PLCG1, PXN, RAC1, CREB1, PSMD1, CACNA1S, PPP2R1A, MET, HNRNPUL1, APP, HSPA5, PSMD8, NUP98, BRIP1, BIRC2, GNA12, FZD1, DCLRE1C, PRKACB, EGR2, CAV2, NEFM, PSMD13, IL1B, HSF1, PIK3CD, USP1, CFL1, RHOG, IFNAR1, TGFB1, HLA-DQB1, SRSF9, COL4A6, STAT6, LAMC2, PRKCA, GUCY1A2, ELK1, TJP1, RELA, UBA1, CDK6, VCL, NCOR2, PRKAA1, IFNAR2, CLTCL1, DNAH2, CXCL2, RIPK1, TCF7L1, WNT3A, ITGA2B, ATP2A2, ARPC1B, LYN, WNT6, JAK3, ETS1, CRKL, PDE3B, ARPC5, RPA3, SNCAIP, EIF4G2, YWHAB, TAF9B, AP2A1, IKBKG, LAMP1, PPP2R2C, ATF2, TGFBR2, LAMC1, HCFC1, PRKAG2, SLX4, IRF3, FZD8, HDAC10, TRAF2, TPM3, CD44, IL1R2, PDGFB, H2AZ2, HDAC1, ATG5, AKT2, CACNA1C, FLNA, CACNA2D3, XPO1, PLCB3, SRSF1, TBK1, ATP6V0C, WNT9A, LRRK2, ITGAV, CDC42, CDC16, NFATC2, MSN, SEC61G, SERPINB6, RHOA, CACNA1B, NOD1, GRK5, BRAF, DLG1, DNAJC3, PFN4, HDAC8, POLD1, PPP3R1, HBEGF, ATP6V0D2, IFNGR2, CACNB4, WNT5B, MAPK14, JAM3, ADAM10, CLTA, TUBB3, SOCS1, XIAP, TTN, VCP, ATM, RO60, PPP2CB, ACTC1, CLTC, TAF13, SIN3A, TNFRSF1A, RAP1A, IRAK1, NDUFA1, RAB9B, CXCL3, TCF7L2, ABL2, GNAI2, DDX3X, GAD1, MAP2K1, PPP3CB, RAB5A, IL23A, GNG10, ITPR2, MYBL1, TAF6, EIF2AK3, SLC8A1, EMD, ATP6V1H, CXCL12, TRAF6, IGF1R, LEF1, CAT, ITGB1, CTNNB1, GRK3, LCK, FOSL1, REST, EIF4G3, MYH9, ILK, MASP1, CDH2, GNB4, EGR3, GNAS, POLR2L, FAAP24, COL11A1, FZD2, NFKBIE, CSF3, CARD9, COL27A1, PKIA
Column: 41598_2017_19010_MOESM15_ESM.xlsx-ZsG_vs_LN1-Unnamed_139
Caption: and interactions with the extracellular matrix (ECM) than ZsG cells (Supplementary Tables 7A and **7B**)  Supplementary table 7B

Genes (22): COL4A4, DKK1, CCL2, ANGPTL4, CDKN1C, IL15RA, MAP2K6, GABRP, RASAL1, BIRC3, FZD10, AKR1C1, PLA2G2A, BCL6, GPC4, TNXB, SCNN1A, NOTCH3, ATP6V1B1, SCNN1G, RAP1GAP, AKR1C3
Column: 41598_2017_19010_MOESM15_ESM.xlsx-ZsG_vs_LN1-Unnamed_141
Caption: and interactions with the extracellular matrix (ECM) than ZsG cells (Supplementary Tables 7A and **7B**)  Supplementary table 7B

Genes (13): RASAL1, ANGPTL4, NOTCH3, FZD10, DKK1, GPC4, CCL2, CDKN1C, MAP2K6, BIRC3, RAP1GAP, BCL6, PLA2G2A
Column: 41598_2017_19010_MOESM15_ESM.xlsx-ZsG_vs_LN1-Unnamed_143
Caption: and interactions with the extracellular matrix (ECM) than ZsG cells (Supplementary Tables 7A and **7B**)  Supplementary table 7B

Genes (16): CDKN1C, IL15RA, ALDH3B2, MSI2, AKR1C1, VTCN1, IRF7, BIRC3, HLA-DPA1, MAP2K6, CASP1, BCL6, ANPEP, CCL2, NOTCH3, FZD10
Column: 41598_2017_19010_MOESM15_ESM.xlsx-ZsG_vs_LN1-Unnamed_145
Caption: and interactions with the extracellular matrix (ECM) than ZsG cells (Supplementary Tables 7A and **7B**)  Supplementary table 7B

Genes (10): CA9, ANGPTL4, PLA2G2A, RASAL1, RAP1GAP, MAP2K6, CDKN1C, PDE4B, FZD10, BCL6
Column: 41598_2017_19010_MOESM15_ESM.xlsx-ZsG_vs_LN1-Unnamed_147
Caption: and interactions with the extracellular matrix (ECM) than ZsG cells (Supplementary Tables 7A and **7B**)  Supplementary table 7B

Genes (20): IL15RA, NOTCH3, ANPEP, GPC4, KCNJ2, SCNN1A, MAP2K6, GABRP, DKK1, CCL2, VTCN1, TNXB, RASAL1, HLA-DPA1, FZD10, SCNN1G, PLA2G2A, ATP6V1B1, BIRC3, COL4A4
Column: 41598_2017_19010_MOESM15_ESM.xlsx-ZsG_vs_LN1-Unnamed_149
Caption: and interactions with the extracellular matrix (ECM) than ZsG cells (Supplementary Tables 7A and **7B**)  Supplementary table 7B

Genes (33): CCL2, SEMA6B, CA9, NOTCH3, FZD10, IL15RA, ATP6V1B1, SCNN1G, COL4A4, MYH14, GABRP, TNXB, PLA2G2A, ST6GALNAC1, MAP2K6, EPHB3, SEMA4G, DKK1, CASP1, GPC4, CLCA2, FGD3, TJP3, UNC5B, BIRC3, VTCN1, ANGPTL4, GCNT3, IRF7, HLA-DPA1, KCNJ2, BEST2, SCNN1A
Column: 41598_2017_19010_MOESM15_ESM.xlsx-ZsG_vs_LN1-Unnamed_151
Caption: and interactions with the extracellular matrix (ECM) than ZsG cells (Supplementary Tables 7A and **7B**)  Supplementary table 7B

Genes (27): MOCS1, ANPEP, LPCAT4, AKR1C1, ALPP, PLA2G2A, CA9, KCNJ2, ACSM3, ALDH3B2, CLCA2, ANGPTL4, KCNK5, TNXB, AKR1C3, ST6GALNAC1, MAP2K6, ATP6V1B1, EPHX2, RASAL1, ALDH5A1, NOTCH3, FZD10, BEST2, COL4A4, PDE4B, GCNT3
Column: 41598_2017_19010_MOESM15_ESM.xlsx-ZsG_vs_LN1-Unnamed_153
Caption: and interactions with the extracellular matrix (ECM) than ZsG cells (Supplementary Tables 7A and **7B**)  Supplementary table 7B

Genes (15): BIRC3, FZD10, VTCN1, CASP1, CLEC7A, IL15RA, COL4A4, MAP2K6, NOTCH3, CCL2, TNXB, HLA-DPA1, IRF7, ANPEP, ATP6V1B1
Column: 41598_2017_19010_MOESM15_ESM.xlsx-ZsG_vs_LN1-Unnamed_155
Caption: and interactions with the extracellular matrix (ECM) than ZsG cells (Supplementary Tables 7A and **7B**)  Supplementary table 7B

Genes (12): IRF7, COL4A4, ETV1, H2BC5, NOTCH3, TNXB, FZD10, ALDH3B2, SPINT1, BIRC3, BCL6, DAPK2
Column: 41598_2017_19010_MOESM15_ESM.xlsx-ZsG_vs_LN1-Unnamed_157
Caption: and interactions with the extracellular matrix (ECM) than ZsG cells (Supplementary Tables 7A and **7B**)  Supplementary table 7B

Genes (20): TMPRSS4, MYH14, H2BC5, GABRP, BIRC3, ATP6V1B1, RSAD2, GPR37, CLEC7A, CASP1, PDE4B, IRF7, IL15RA, TMPRSS13, FZD10, COL4A4, MAP2K6, SERPINB13, CCL2, HLA-DPA1
Column: 41598_2017_19010_MOESM15_ESM.xlsx-ZsG_vs_LN1-Unnamed_159
Caption: and interactions with the extracellular matrix (ECM) than ZsG cells (Supplementary Tables 7A and **7B**)  Supplementary table 7B

Genes (14): CACNA2D1, TBC1D1, GLI2, PLCB1, CAMK4, CCNE2, RBL1, CHRM3, RASGRF1, PPARA, THBS2, IL1A, NRG1, CREB5
Column: 41598_2017_19010_MOESM15_ESM.xlsx-ZsG_vs_LN1-Unnamed_161
Caption: and interactions with the extracellular matrix (ECM) than ZsG cells (Supplementary Tables 7A and **7B**)  Supplementary table 7B

Genes (10): PPARA, IL1A, NRG1, RASGRF1, GLI2, RBL1, CREB5, PLCB1, CCNE2, CACNA2D1
Column: 41598_2017_19010_MOESM15_ESM.xlsx-ZsG_vs_LN1-Unnamed_163
Caption: and interactions with the extracellular matrix (ECM) than ZsG cells (Supplementary Tables 7A and **7B**)  Supplementary table 7B

Genes (11): IL1A, PLCB1, RBL1, CAMK4, GLI2, CREB5, CCNE2, CADM1, RBMX, SORT1, ENPP1
Column: 41598_2017_19010_MOESM15_ESM.xlsx-ZsG_vs_LN1-Unnamed_165
Caption: and interactions with the extracellular matrix (ECM) than ZsG cells (Supplementary Tables 7A and **7B**)  Supplementary table 7B

Genes (9): RASGRF1, ENPP1, NRG1, RBL1, CCNE2, GLI2, TYMS, PPARA, PLCB1
Column: 41598_2017_19010_MOESM15_ESM.xlsx-ZsG_vs_LN1-Unnamed_167
Caption: and interactions with the extracellular matrix (ECM) than ZsG cells (Supplementary Tables 7A and **7B**)  Supplementary table 7B

Genes (8): CACNA2D1, CREB5, GLI2, PLCB1, RASGRF1, CADM1, THBS2, CAMK4
Column: 41598_2017_19010_MOESM15_ESM.xlsx-ZsG_vs_LN1-Unnamed_169
Caption: and interactions with the extracellular matrix (ECM) than ZsG cells (Supplementary Tables 7A and **7B**)  Supplementary table 7B

Genes (15): RBMX, RASGRF1, PLCB1, CADM1, WFS1, CREB5, PPARA, RBL1, CAMK4, THBS2, GPC1, CHRM3, IL1A, CAV1, SORT1
Column: 41598_2017_19010_MOESM15_ESM.xlsx-ZsG_vs_LN1-Unnamed_171
Caption: and interactions with the extracellular matrix (ECM) than ZsG cells (Supplementary Tables 7A and **7B**)  Supplementary table 7B

Genes (17): NRG1, IL1A, CCNE2, ENPP1, THBS2, HYI, CREB5, NSD2, PLCB1, CHRM3, TYMS, SORT1, TBC1D1, RASGRF1, PPARA, CACNA2D1, HS3ST3B1
Column: 41598_2017_19010_MOESM15_ESM.xlsx-ZsG_vs_LN1-Unnamed_173
Caption: and interactions with the extracellular matrix (ECM) than ZsG cells (Supplementary Tables 7A and **7B**)  Supplementary table 7B

Genes (9): CAMK4, PPARA, PLCB1, GLI2, CREB5, CAV1, THBS2, IL1A, CADM1
Column: 41598_2017_19010_MOESM15_ESM.xlsx-ZsG_vs_LN1-Unnamed_175
Caption: and interactions with the extracellular matrix (ECM) than ZsG cells (Supplementary Tables 7A and **7B**)  Supplementary table 7B

Genes (7): CCNE2, CAV1, NSD2, RBL1, GPC1, CREB5, GLI2
Column: 41598_2017_19010_MOESM15_ESM.xlsx-ZsG_vs_LN1-Unnamed_177
Caption: and interactions with the extracellular matrix (ECM) than ZsG cells (Supplementary Tables 7A and **7B**)  Supplementary table 7B

Genes (10): THBS2, CCNE2, CACNA2D1, PLCB1, IL1A, SERPINB2, PPARA, CREB5, CAV1, CAMK4
Column: 41598_2017_19010_MOESM15_ESM.xlsx-ZsG_vs_LN1-Unnamed_179
Caption: and interactions with the extracellular matrix (ECM) than ZsG cells (Supplementary Tables 7A and **7B**)  Supplementary table 7B

Genes (227): COL1A1, FPR1, PAK6, SMAD6, SDC4, WTIP, PLAU, CASP8, PGK1, PLAAT3, WNT3, INHBA, MAGI2, TLR4, BTC, CYP2J2, P2RY1, INHBB, HRH1, LIFR, COL6A1, SERPINE1, DUSP2, FADS2, APAF1, PORCN, COL1A2, PDGFD, DAGLA, GYS1, SHISA5, PRKAA2, INPP1, STAT5A, TEAD2, ULK1, ACSL5, PDGFRB, UNC13A, ENO2, IL13RA1, DLG4, TGFB2, ITGB7, OSMR, MLKL, MAPK3, CACNG7, CREB3L1, PARD6B, NLK, LPAR1, BCL3, ORAI2, GABRA3, SPHK2, PTPRR, TIAM1, VANGL2, CCNE1, CYP11A1, GAS1, FZD7, SIPA1L2, FYB1, BID, ATP6V0E2, SPRED3, PMAIP1, DCN, GABRA2, CD40, HSD11B1, INPP5J, ERCC2, TRAF1, PKN3, FLNC, CPT1C, NGFR, MYLK, DUSP3, RORA, PFKFB4, GNG4, NOD2, KAT2B, IL6ST, TIMP1, IL6, LAMA4, WNT16, CSF1, IL24, COL5A1, BDNF, KITLG, IL1R1, EHHADH, KSR1, IL7, ACSL4, FZD4, RELB, FLNB, PIK3AP1, DGKG, PHLPP2, TAF1, ITGA1, TH, ACACB, OCRL, ARAF, THBS3, PRKCD, CASP7, GNAO1, CACNG8, TNC, ITGA4, COL6A2, PLA2G4C, CXCL8, STX1B, EPHA2, PTAFR, TNFAIP3, CACNB3, BAMBI, PPARG, IL7R, CXCL1, FOXO6, MYD88, AKT3, LAMA1, DNM1, PKN1, TBL1X, PLCB4, TFRC, RPS6KA2, TCIRG1, WNT5A, PLCG2, PRKCE, TF, COL5A2, ICAM1, BMP8B, CD47, PTGS2, MMP2, ADCY6, SLC27A2, CRY1, RRAS, ALOX5, PLCE1, CPT1B, JAK2, TAB3, DAAM2, ITGA11, AGAP2, RRAGB, RAPGEF2, CACNA2D4, TNFRSF11A, FAAH, RYR1, MRAS, FGF2, COL3A1, HMOX1, SIPA1, ITGB2, AP2A2, PTGFR, LTBP1, MAPK11, RAC2, TLN2, SHC3, FGFR1, BNIP3, PRKCQ, STAT1, ADCY7, FGF13, NCOA1, IL18R1, ITGA7, ATP6V1E1, MTM1, PAK3, GNG11, NTRK2, FZD9, ADRA1D, COL5A3, IGFBP3, STXBP1, RASA3, IL2RG, PLTP, STS, KIT, SORBS1, EREG, ATP6V0A4, FYN, ATP2B4, COL6A3, CYP7B1, OLR1, GRIN2D, S1PR1, KL, ATP1B1, IL11, TCF7, RAG1, ITCH, GNB5, MED14
Column: 41598_2017_19010_MOESM15_ESM.xlsx-ZsG_vs_LN1-Unnamed_181
Caption: and interactions with the extracellular matrix (ECM) than ZsG cells (Supplementary Tables 7A and **7B**)  Supplementary table 7B

Genes (158): MYD88, WTIP, CD40, PPP1R3B, TH, ENO2, ITCH, KAT2B, TBL1X, EREG, GNG4, DGKG, PLCG2, SLC27A2, TNFAIP3, ITGB2, KIT, TLN2, CASP7, WNT16, ATP1B1, AGAP2, RAC2, FLNC, PRKCE, IL6, BNIP3, BDNF, ADCY7, SERPINE1, FYB1, DUSP3, CSF1, RAPGEF2, PTGS2, MMP2, FLNB, CXCL8, SIPA1L2, MTM1, TNFRSF11A, TIAM1, TAB3, TEC, NGFR, IL18R1, PRKCD, MLKL, PTPRR, GNB5, CCNE1, CACNA2D4, CD8A, KITLG, TLR4, PLTP, CPT1C, TIMP1, MRAS, BMP8B, STAT1, CXCL1, PRKAA2, HMOX1, ADCY6, TRAF1, FYN, EPHA2, TFRC, WNT5A, PARD6B, PFKFB4, FGF13, GYS1, RRAGB, FGFR1, GNG11, IL7R, PREX1, DAAM2, BTC, IL1R1, FOXO6, PGK1, CXCL11, OLR1, FZD7, S1PR1, VANGL2, PRKCQ, GNAO1, STAT5A, NTRK2, PPARG, NOD2, SIPA1, PDGFD, ULK1, PPP1R3F, INPP5J, MED14, FADS2, DUSP2, RRAS, CREB3L1, RAG1, P2RY1, ACSL4, PLAU, SORBS1, MAPK11, NLK, CASP8, FPR1, SHC3, RPS6KA2, KSR1, PLA2G4C, FZD9, WNT3, TEAD2, BCL3, FGF2, OCRL, PAK6, AKT3, BAMBI, ACACB, ACSL5, PAK3, EHHADH, FZD4, TF, INPP1, LPAR1, NCOA1, ARAF, PLCB4, JAK2, DLG4, PLCE1, ICAM1, TCF7, MAGI2, CACNB3, PLAAT3, MAPK3, TGFB2, PORCN, CACNG8, RASA3, PRKAR2B, CACNG7, PPP1R3C, CPT1B, PDGFRB, RELB, SPHK2
Column: 41598_2017_19010_MOESM15_ESM.xlsx-ZsG_vs_LN1-Unnamed_183
Caption: and interactions with the extracellular matrix (ECM) than ZsG cells (Supplementary Tables 7A and **7B**)  Supplementary table 7B

Genes (181): IGFBP3, CYP2S1, FZD7, NECTIN2, CXCL1, TIAM1, GSTM3, NLRP1, ADCY6, POLD4, TNFAIP3, ACP5, NEIL1, PLAU, MAPK3, CD40, CDA, PGK1, IKBKE, PTPRM, BCL3, CADM3, MGST2, NOD2, SHISA5, TRAF1, RPS6KA2, CLDN23, PFKFB4, ICAM1, CXCL8, UBA7, SELL, NRXN2, MAOB, JAK2, TF, NEO1, RPA4, HPRT1, TCF7, VCAN, PRKAA2, HMOX1, MYD88, ITCH, ATP1B1, NEDD4, FZD4, IL1R1, WNT5A, TIMP1, FYN, GGT1, STAT1, IRAK3, AOX1, ABCG2, ARAF, ITGB2, MED14, HLA-C, NLK, PRKCD, TFRC, ABCA1, PLCG2, SDC4, NCOA1, WNT3, WTIP, PMAIP1, CREB3L1, AKT3, SHC3, CD81, CD274, ITGB7, GGT5, PARD6B, INPP5J, GNG11, NXT2, HLA-B, BDNF, SH2B3, GSTM4, MAGI2, NTRK2, MLKL, TGFB2, FMO5, PRKCQ, ABCD1, NCAM1, TAB3, AGAP2, ULK1, TREX1, TLR4, IL7R, ABCB1, APAF1, PTGS2, PAK3, PARP4, BNIP3, CARD6, HLA-A, IFITM1, MTM1, PSEN2, PLA2G4C, NAT1, S1PR1, MGRN1, CD22, BLVRB, CASP8, DLG4, IRAK2, L1CAM, PRKAR2B, STING1, BMP8B, NRCAM, FOXO6, IL18R1, CD8A, PRKCE, PREX1, G6PD, RAC2, SDC3, KAT2B, PYCARD, SELPLG, GCLM, TEC, BEX3, MAG, HSD11B1, RELB, SPN, CASP7, CUL4B, SERPINE1, ITGA4, ERCC2, PLCE1, ADCY7, STAT5A, TEAD2, ALDH1A3, TNFRSF11A, CLDN9, RAG1, NGFR, INPP1, IL6, CSF1, GNB5, BID, CCNE1, PML, PDCD1LG2, CARD8, OCRL, PAK6, FZD9, TH, GNG4, MAPK11, PLCB4, CNTNAP1, PIK3AP1, DGKG, ENO2, MAGED1, WNT16, CXCL11
Column: 41598_2017_19010_MOESM15_ESM.xlsx-ZsG_vs_LN1-Unnamed_185
Caption: and interactions with the extracellular matrix (ECM) than ZsG cells (Supplementary Tables 7A and **7B**)  Supplementary table 7B

Genes (114): SERPINE1, PLA2G4C, SORBS1, GNB5, PPARG, CSF1, CDA, CUL4B, PDE7B, MAPK11, FZD9, TCF7, STAT5A, FZD4, RPE, CA13, RAG1, P2RY1, PDGFRB, RASA3, OLR1, PDGFD, WNT5A, POLD4, GFPT2, PAK3, ACSL4, KIT, NGFR, AKT3, ARAF, ADCY7, DLG4, CYB5R2, ADCY6, TXNRD1, PAPSS2, GNG4, PARD6B, HEXA, PLCE1, TEAD2, PRKAA2, FGF2, TLN2, TGFB2, CPT1C, EPHA2, PLAAT3, RRAS, WTIP, AGAP2, MAPK3, PDE2A, MAGI2, PLCG2, ERCC2, RAPGEF2, BNIP3, PLCB4, FOXO6, SPHK2, FGF13, WNT16, RENBP, HPRT1, FPR1, RPS6KA2, RPA4, PLTP, NPR2, BTC, AMPD3, IL7R, ADA, NPL, PTGS2, BMP8B, MRAS, LPAR1, NLK, RRAGB, ULK1, GNG11, FGFR1, IL6, GNAO1, FADS2, ACSL5, EREG, UPRT, SLC27A2, FZD7, SHC3, KITLG, EHHADH, TIAM1, KSR1, PAK6, S1PR1, PDE4A, RAC2, CCNE1, SIPA1L2, CA8, FYB1, ITGB2, WNT3, GNE, SIPA1, G6PD, NT5C2, CPT1B, CA2
Column: 41598_2017_19010_MOESM15_ESM.xlsx-ZsG_vs_LN1-Unnamed_187
Caption: and interactions with the extracellular matrix (ECM) than ZsG cells (Supplementary Tables 7A and **7B**)  Supplementary table 7B

Genes (188): IL18R1, IL6, PTPRM, PDCD1LG2, ATP6V0E2, BLVRB, TFRC, TLR4, SDC4, ITGB2, FGFR1, FZD7, L1CAM, TH, FTL, PRKAA2, COL5A3, CD22, MAPK3, CAMK1, CACNG7, CXCL11, NECTIN2, ARAF, KSR1, FZD4, NEO1, CXCL1, CD47, TCF7, TF, KCNMB4, PAK6, DAGLA, LIFR, COL1A2, PDGFD, SPN, MAG, RAMP2, BAMBI, STAT5A, CACNA2D4, PLA2G4C, MAPK11, COX6B2, GNB5, HMOX1, ITGB7, TIMP1, VANGL2, SCN5A, PFKFB4, ADCY7, SPRED3, CSF1, PTGS2, NLK, SERPINE1, BCL3, GABRA3, ADCY6, RASA3, PLCE1, AKT3, MYLK, CD274, TNC, WNT16, PRKCE, MAGI2, WNT3, AP2A2, NRXN2, COL6A2, CLDN23, MT1E, ADRA1D, CD8A, ITGA1, PGK1, STX1B, DYNC1I1, IL7, FAAH, PLCB4, KCNJ12, COL6A1, PRKCD, ENO2, NUMBL, NRCAM, HLA-C, DAAM2, RRAS, TNFRSF11A, UNC13A, STAT1, SDC3, PSEN2, CD40, GNG4, CACNG8, WNT5A, MYL9, PORCN, HLA-B, PLCG2, FGF2, PREX1, DTX1, FYN, LAMA1, RYR1, TNFAIP3, GAS1, ITGA7, NPR2, SELL, TIAM1, ITGA4, VCAN, IL11, NCSTN, KITLG, SHC3, IL6ST, MT1M, FTH1, GABRA2, RAC2, COX7B2, STXBP1, NGFR, PLAAT3, TBL1X, CREB3L1, HLA-A, COL1A1, CNTNAP1, NCAM1, EPHA2, ATP2B4, OSMR, CACNB3, SELPLG, PDGFRB, COL5A2, CASP7, DTX3, JAK2, ITGA11, MRAS, TAB3, IL24, LAMA4, ATP1B1, DNM1, THBS3, TRAF1, PAK3, ITCH, ATP6V1E1, IL13RA1, GNAO1, PRKCQ, NOD2, COL5A1, IL7R, CASP8, TRPM2, MLKL, KAT2B, CXCL8, GNG11, TCIRG1, KIT, FGF13, CADM3, ATP6V0A4, COL3A1, CLDN9, FZD9, IL2RG, COL6A3, SPHK2, APH1B, ICAM1
Column: 41598_2017_19010_MOESM15_ESM.xlsx-ZsG_vs_LN1-Unnamed_189
Caption: and interactions with the extracellular matrix (ECM) than ZsG cells (Supplementary Tables 7A and **7B**)  Supplementary table 7B

Genes (378): PGK1, TRAM1, WASF3, TUBB2B, IL6ST, IL1R1, P2RY6, TNFRSF11A, LAMP3, UNC13A, ST3GAL1, OSMR, NLK, PLPP3, PDCD1LG2, IL17RA, EHD3, PLAT, RPN2, VANGL2, CARD6, SEMA5A, MGRN1, P2RY1, UGGT2, MYD88, ITGA4, NGFR, OS9, GPR156, MC1R, ITCH, ENO2, CARD8, COL5A2, NRP1, HTR1D, CA13, SLC38A5, PLXNA3, CTTN, CXCL11, GALNT12, CD8A, PLPP1, C1GALT1C1, CYP2J2, COL5A3, S1PR1, ARSA, GABRA3, LAMA4, MAOB, FLNC, ITGA1, CADM3, SHC3, SDC3, EPHA2, PRKCQ, ADCY6, TIMP1, GALNT6, FZD9, PTPRM, FYN, NPFFR2, TLR4, GCNT1, PSAP, SH3KBP1, DAB2, ARAF, CNTNAP1, SEMA4B, SELL, RAMP2, NOD2, ACTN4, SEMA3D, PLAUR, SEMA6C, RPP25, CA8, VCAN, DNAJC6, PTPRB, PIGB, GABRA2, ICAM1, FADS2, EIF2AK2, NECTIN2, TLN2, CD22, S1PR3, DLG4, FGF13, ADCY7, CYBA, PAK6, IGF2, GNG11, TMSB4X, CPT1B, CYLD, MAGI2, FGD1, TH, NCOA1, TNFRSF8, IKBKE, EDAR, CTSF, TFPI, PREX1, PLCB4, F8, TBKBP1, SMAD6, CD47, EPHA3, LTBP1, BCL3, PTGS2, HOXD10, PDIA3, IL7R, SLC27A2, TEC, BEX3, HRH1, LAMP2, PSMB9, CD68, HLA-A, COL5A1, CPT1C, PDIA4, FZD7, F3, ORAI2, DNM1, TF, TRPV4, ATP6AP1, MAPK11, PARVA, ACACB, SMPD1, SSR4, GSN, DCN, OGT, LIFR, COL1A1, PLA2G4C, PLTP, CTSS, C1S, ATP6V1E1, CASP8, PTPRJ, MMP2, KCNJ12, CD59, KIT, PDGFRB, L1CAM, TPP1, SIPA1, PSEN2, ERO1B, WNT3, NXT2, MAG, BDNF, KAT2B, INHBB, AKT3, TLR3, SEMA7A, B3GALNT1, SRGAP2, CSF1, C1R, TRAF1, NPBWR1, DAAM2, EEF1A2, ITGB2, COL1A2, COL3A1, SELENOS, EPHA4, SEMA3C, ETV7, IL18R1, PYCARD, SPRED3, NEO1, GNB5, TRPC1, PLCE1, KCNQ4, IDUA, GRIN2D, ROBO3, RPS6KA2, IL7, PTAFR, ACP5, STAT1, PTGFR, EPHB6, BMP8B, ITGA7, IDS, IL2RG, FZD4, TWIST2, DHX58, OLR1, THY1, PARD6B, THBS3, RRAS, PPARG, TFRC, CREB3L1, IL6, RAC2, MGAT4A, NUP210, PDE2A, PLA2G15, CD40, RELB, COL6A2, TNC, IL13RA1, NTN4, PLCG2, MAPK3, COL6A1, CD274, PDIA6, GALNS, CALR, CLDN23, KITLG, NCAM1, CA2, SLIT3, PLEKHO2, LAPTM4A, JAK2, B4GALNT1, SERPINE1, ATP1B1, TCIRG1, CLDN9, WNT16, NAGA, DNAJA1, FGFR1, FGF2, ST6GALNAC4, CXCL1, HEXA, TGFB2, NCF2, TBL1X, SDC4, GRIN3B, NPR2, SPHK2, WNT5A, PDGFD, MAGED1, PLAU, ATP6V0E2, STING1, LUM, ITGB7, MED14, TIMP3, GRIK2, NEDD4, TIAM1, MPDZ, ADRA2C, NLRP1, ATP6V0A4, NRXN2, MYLK, PML, EPB41L1, HMOX1, SPN, CASP7, TNFRSF9, ISG15, TNFRSF11B, THOC2, STAT5A, AKR1B1, GNG4, HLA-B, VPS36, ATP2B4, CUL4B, RAB31, GCNT4, IL24, IRAK2, STX1B, LPAR1, STXBP1, SHANK3, LAPTM5, OTUD5, EPS15, NTRK2, FLNB, TNFRSF14, ABI2, EHHADH, MLKL, EPHB2, TAB3, ST6GAL1, PRKCD, ACHE, P2RY2, POFUT2, SEMA4C, GNAO1, KL, LAMA1, AGAP2, PORCN, TCF7, MYL9, RYR1, MRAS, DYNC1I1, GBA1, PATL1, MARCKSL1, COL6A3, PRKCE, IL11, ETV6, FPR1, HLA-C, INHBA, KCNMB4, IQSEC2, NRCAM, ITGA11, IRAK3, ACSL4, ADRA1D, CXCL8, AP2A2, SLC1A1, TNFAIP3, SGSH, PAK3, SELPLG, SORBS1, BAMBI, PFKFB4, UBA7, ACSL5, SH2B3, ALOX5
Column: 41598_2017_19010_MOESM15_ESM.xlsx-ZsG_vs_LN1-Unnamed_191
Caption: and interactions with the extracellular matrix (ECM) than ZsG cells (Supplementary Tables 7A and **7B**)  Supplementary table 7B

Genes (325): SERPINE1, EPHA2, CHPF2, COL9A2, GBA1, SORBS1, ITGA1, GYS1, RAC2, COL15A1, FLNB, PIGB, IL4I1, CREB3L1, EHHADH, ACHE, CACNA2D4, TIAM1, SPHK2, MAPK11, OLR1, CCNE1, GALM, PPP1R3B, PRKCE, LAMP3, ORAI2, GCLM, ST6GAL1, PDE2A, ABCA1, RAPGEF2, FYN, G6PD, PPARG, NTRK2, CASP8, MAPK3, ACP5, ADRA2C, PMAIP1, CA13, WNT5A, UPRT, ACSL5, FADS2, BID, CACNB3, TFRC, NLK, NMNAT2, NPR2, RPE, BTC, PDGFD, DPP4, ATP6V0E2, SMPD1, TIMP1, STX1B, PLA2G15, HEXA, ASS1, GALNT6, HACD1, DNMT3A, ACAA2, SGPL1, PHLPP2, PAK3, LPAR1, FGF2, ST6GALNAC4, ACADS, COL6A1, COX7B2, ITGB7, ADCY6, GNG11, C1GALT1C1, IGFBP3, COL5A1, ALDH1A3, KSR1, TGFB2, POFUT2, TPP1, PLPP3, PXMP4, RENBP, MGAT4A, UGCG, HSD11B1, AACS, CTSS, CH25H, ASPNAT, DUSP3, LCAT, GALNT12, IDUA, LAMA4, OGT, STAT1, ATP6V1E1, HYAL4, FADS1, PRKAR2B, P4HA1, GNAO1, PAK6, GSTM3, SHC3, RRAGB, OCRL, LAPTM5, TXNRD1, GALNS, GGT5, PTAFR, JAK2, NAGA, ADA, ATP6V0A4, AOX1, ADCY7, TH, TNC, LPCAT3, CEL, PKN1, COL3A1, B3GNT7, DUSP2, APAF1, FTL, CYB5R2, PDE4A, CSGALNACT1, NGFR, POLD4, WNT16, SLC27A2, PRKAA2, LAMA1, BLVRB, INPP1, ARSA, KIT, COL1A2, TAF1, LPCAT2, ENPP2, CPT1B, ITGA11, GATM, MITF, GCNT4, FZD4, ABCD1, FTH1, PLD3, GNB5, TCF7, ATP1B1, GBE1, COL18A1, MMP2, EREG, PRKCD, FGFR1, PDE7B, PDGFRB, ITGA7, GCNT1, INPP5J, MTHFR, SMOX, WNT3, PLA2G4C, TCIRG1, CYP7B1, CACNG7, PTGS2, NCEH1, AKT3, TRPC1, PLAAT3, COL1A1, HRH1, PGK1, STS, CYP2J2, ECH1, MAN2B2, RYR1, CHST2, THBS3, B3GALNT1, TF, PTGFR, ST3GAL1, COL13A1, PLOD1, ITGA4, GNG4, CTH, SGPP2, MYLK, PKN3, MAOB, CTSF, ULK1, COL6A2, PLTP, IL6, HMGCL, GSTM4, PPP1R3C, RPS6KA2, CYP11A1, CA8, FZD9, TRPM4, CYP2S1, NPL, NUDT7, DUOX2, RPN2, NT5C2, LAPTM4A, MBOAT7, ADRA1D, ATP6AP1, PLPP1, CA2, MRAS, RRAS, ALOX5, RASA3, NNT, PFKFB4, ATP2B4, IL1R1, DHRS3, GGT1, PLOD2, FZD7, CDA, MGST2, ABCB1, STAT5A, B4GALNT1, OSMR, IDS, ARAF, DGAT2, PECR, XYLT1, PHYH, CPT1C, PLCB4, GRIN2D, KYNU, MYL9, KAT2B, PPP1R3F, COL5A2, FGF13, ABCG2, PIK3AP1, IL7R, KL, MED14, FLNC, DDO, LAMP2, SHISA5, ACACB, PDIA4, PSMB9, COL9A3, SLC1A1, CACNG8, GFPT2, PTPRR, IL7, HPRT1, PAPSS2, PLCE1, NAT1, HMGCS1, AKR1B1, MC1R, KITLG, KCNMB4, COX6B2, MTM1, PSAP, ETNK2, SGSH, GLCE, AGPAT4, AMDHD1, PTGES, PLCG2, COL6A3, ENO2, CD68, PON3, BDNF, AMPD3, COL5A3, DGKG, HMOX1, GNE, CSF1, LPIN3, NCOA1, ERCC2, IL2RG, TLR4, RELB, SLC52A3, ACSL4
Column: 41598_2017_19010_MOESM15_ESM.xlsx-ZsG_vs_LN1-Unnamed_193
Caption: and interactions with the extracellular matrix (ECM) than ZsG cells (Supplementary Tables 7A and **7B**)  Supplementary table 7B

Genes (243): KIT, CPT1B, THBS3, GNG11, PLAT, EDAR, FHL2, ICAM1, PPARG, HLA-C, ULBP2, IL11, DYNC1I1, CD274, ITGB2, TIAM1, MRC2, C1R, ACSL4, DNM1, SELPLG, EHD3, HLA-B, OSMR, GNG4, STAT1, IL6ST, IKBKE, CD40, ITGA7, TFRC, PRKAA2, IQSEC2, PML, ARAF, IL1R1, VCAN, TH, EPS15, COL6A2, FZD9, CREB3L1, P2RY1, WNT3, CXCL8, OTUD5, PDGFRB, CTSS, TNFAIP3, TGFB2, TFPI, ATP6V0E2, GNB5, INPP1, GSN, MLKL, UTP14C, TUBB2B, F8, ATP6AP1, CASP7, IL6, MARCKSL1, TAB3, HLA-A, TRAF1, PAK6, ACACB, TLR3, CARD8, FZD7, PRKCD, NEO1, BMP8B, CD59, TNFRSF11B, PREX1, WTIP, COL1A2, IRAK3, TEC, CARD6, WASF3, ITCH, FZD4, COL6A3, TEAD2, COL3A1, INHBB, MYLK, NCAM1, MMP2, IFITM1, DGKG, MAPK3, IRAK2, SERPINE1, LAMA4, COL6A1, PYCARD, MYD88, BCL3, LAMP2, RAB31, COL5A2, INHBA, L1CAM, CYBA, TCF7, SQSTM1, CXCL11, RPP25, TNC, BID, AGAP2, NCOA1, COL5A1, CUL4B, KAT2B, ULK1, NLRP1, NCF2, NEDD4, ITGB7, MAPK11, PTPRM, MAG, PLCB4, SDC3, SPN, CYLD, OLR1, TNFRSF8, RAC2, TLN2, DLG4, IL13RA1, NRCAM, NXT2, KITLG, SPRED3, DAB2, LAMA1, NGFR, CLDN23, PLAU, STING1, MED14, PLPP3, PARD6B, MYL9, MAGI2, PDCD1LG2, CORO1A, MITF, COL1A1, UTP14A, B2M, TLR4, CADM3, ADCY7, TNFRSF9, PAK3, NECTIN2, LIFR, COL5A3, TBKBP1, PDIA3, SELL, PLPP1, CNTNAP1, ACP5, PTGS2, VPS36, APAF1, PLAUR, TREX1, SDC4, C1S, JAK2, MGRN1, ITGA11, THY1, CALR, SH3KBP1, CD81, ATP6V0A4, IL17RA, WNT5A, OSCAR, SPHK2, WNT16, ATP1B1, CXCL1, PRKCE, CD8A, NOD2, MTM1, CD22, IL2RG, PIK3AP1, TAPBP, CLDN9, CSF1, IL24, ITGA1, TNFRSF14, ACTN4, ATP6V1E1, SMAD6, TNFRSF11A, OCRL, PLCE1, PRKCQ, SIPA1, SHC3, RELB, IL18R1, STAT5A, ACSL5, FYN, DNAJC6, CASP8, PLCG2, IL7, AP2A2, ITGA4, UBA7, F3, CD47, AKT3, ISG15, IL7R, INPP5J, DHX58, TCIRG1, PLEKHO2, PLA2R1, NRXN2, PLA2G4C, ADCY6, CPT1C, PRKAR2B
Column: 41598_2017_19010_MOESM15_ESM.xlsx-ZsG_vs_LN1-Unnamed_195
Caption: and interactions with the extracellular matrix (ECM) than ZsG cells (Supplementary Tables 7A and **7B**)  Supplementary table 7B

Paper: PMC5792437 (part 31 of 66)
